Gene lists read by software from the paper's tables and supplementary files (Rummagene). Names were converted to human gene symbols, whatever the organism studied; row order is not kept.

Genes (17): EIF2S3 ENOX1 F2 FARP2 FYTTD1 GCNT3 GLB1L3 HIRA IFRD1 IP6K1 KHK KLHL13 NUP210 SETD3 SPRY2 THBS4 TRAPPC9
Column: nihms-130531.nxml--Unnamed_0
Caption: prior to protein trypsinization. Initially, only one lab reported detection of all 22 peptides (**Table 2**)  Designed Peptide Mass Complexity Reporting of 24 academic laboratories and 3 vendorsInitial (grey shading) and updated (black shading) reporting of peptides of mass 1250 ± 5 Da. Analysis scoring was calculated from the fraction of correct peptide identifications and the accuracy of reporting peptides of mass 1250 Da, whereas the Report Scoring was based on the fraction of correct peptide identifications reported ÷ the number identified by the centralized analysis. Results not reported (NR); no raw data (NRD); submitted and data reprocessing difference (DRD). DRDs are indicated by fewer peptides identified by the centralized analysis as compared to the number reportedGeneSymbolKHKATPAFaSETD3SPRY2GLB1L3FYTTD1IHPK1aIFRD1aGCNT3EIF2S3F2FARP2ENOX1KLHL13NIBPaMARSNUP210NUP210aTHBS4KIAA0746HIRAHIRAa

Genes (18): ATPAF2 EIF2S3 ENOX1 F2 FARP2 FYTTD1 GCNT3 GLB1L3 HIRA IFRD1 IP6K1 KHK KLHL13 NUP210 SETD3 SPRY2 THBS4 TRAPPC9
Column: NIHMS130531-supplement-Tables.xls-Suppl_Table_1-Unnamed_3; NIHMS130531-supplement-Tables.xls-Suppl_Table_8-Unnamed_7; NIHMS130531-supplement-Tables.xls-Suppl_Table_8-Unnamed_14; NIHMS130531-supplement-Tables.xls-Suppl_Table_9-Unnamed_7; NIHMS130531-supplement-Tables.xls-Suppl_Table_9-Unnamed_14; and 6 more
Caption: purity of the 20 purified proteins (Supplementary Fig. 1d online) at 95% or greater (**Supplementary Table 1**)

Paper: PMC2785450
